Paper: PMC5003525
Gene lists read by software from the paper's tables and supplementary files (Rummagene). Names were converted to human gene symbols, whatever the organism studied; row order is not kept.

Column: v1.xml-Table_1-Locus
Genes (24): MAEA, PTPRD, TMEM163, SPRY2, KCNK16, HMG20A, UBE2E2, SGCG, PSMD6, PAX4, GPSM1, GRK5, ANK1, ST6GAL1, SLC16A13, GLIS3, VPS26A, HNF4A, ZFAND3, AP3S2, SRR, PEPD, KCNQ1, RASGRP1
